Gene lists read by software from the paper's tables and supplementary files (Rummagene). Names were converted to human gene symbols, whatever the organism studied; row order is not kept.

Genes (438): ABCA12 ABO ACSM3 ACTL8 ADAM19 ADAMTS16 AEBP1 AGPAT4 AHRR AKR1C3 ALCAM ALPK2 ANGPT2 ANGPTL4 ANKFN1 ANKRD22 ANO1 ANO4 AP3S1 AREG ARHGAP24 ARHGAP42 ARHGDIB ARID5B ARK2C ARL14EPL ARL6IP5 ASB16 ASB9 ATG12 ATOH8 ATP2C2 ATP8A2 ATP8B3 AURKC B3GALT5 BCAS1 BEAN1 BGN BHLHE40 BICC1 BIRC3 BMP4 BMP6 C11orf71 C11orf86 C14orf132 C1R C3 C6orf141 C9orf50 CA8 CABP1 CACNA1D CAPN3 CAPN6 CASP4 CAV1 CAV2 CCBE1 CCDC187 CCDC74B CCDC80 CCDC89 CCDC92 CCDC9B CCN2 CD22 CD248 CD274 CD36 CDKN2B CHAC1 CHRNA9 CLIC3 CNN1 CNTNAP2 COL16A1 COL1A1 COL1A2 COL4A2 COL6A3 COTL1 CPA4 CPLX2 CR2 CRPPA CRYBG1 CRYBG2 CSDC2 CSMD3 CSTA CXCL1 CYP26A1 CYP2J2 CYP4F12 CYRIA DAPP1 DCLK1 DCLK2 DDIT4L DEPDC1B DGAT2 DLC1 DLGAP1 DLX1 DNAH11 DOCK4 DPP4 DPYD DRAXIN DRP2 DSC2 DSC3 ECM1 EDN2 EFCAB12 EFNB2 EGR1 EIF4E3 ELF3 ELMO1 ELMOD1 ENPP2 ERRFI1 EXO5 F10 F2RL2 F5 FAAH FABP6 FAM111B FAM184A FBLIM1 FER1L5 FEZ1 FFAR1 FGF9 FMNL3 FNBP1 FNDC10 FNDC4 FOXL1 FOXL2NB FRMPD3 FRRS1 GABRE GALNT5 GAP43 GCNT3 GET4 GFY GGT5 GIPR GLI1 GNAT3 GOLT1A GPAT3 GPC3 GPR20 GPR3 GPR37 GPRIN2 GREB1L GREM1 GRIK4 GRIN2B GVQW3 HECW2 HKDC1 HLA-DQB1 HLA-DRA HLF HNF1B HNF4A HPDL HTR1B ID2 IFIH1 IFITM1 IGFBP3 IGFBP5 IGFBP7 IL15 IL17RB IL18R1 IL1RN IL2RB IL32 IRF2 ITGA11 ITGA2 ITGB8 ITGBL1 ITPKB JPH3 JRK KALRN KARS1 KCNK9 KIAA0040 KIAA1549L KIF1A KLF8 KLF9 KLHL3 KLHL35 KRT16 KRT36 KRT5 KRT75 KRT85 KSR2 LAMA3 LAMA4 LAMB3 LDB3 LGR4 LIMA1 LIPH LOC102724474 LOC400499 LONRF2 LRMDA LVRN LY6D MAG MAGEB17 MAL2 MALT1 MAML3 MANSC4 MAPK4 MAPK8IP2 MB21D2 MEIOSIN MET MEX3A MGAT5B MGLL MKX MMP11 MMP2 MON1B MPP7 MSH4 MSRB3 MSX1 MT1E MT1F MT1X MT2A MUC16 MYL7 MYO6 MYPN NCAM1 NES NFATC2 NLRP4 NLRP5 NOTUM NPR3 NPTXR NR5A2 NRG1 NRG4 NSG1 NTNG2 NTS NUDT7 OASL ODAD2 OPLAH OR51B2 OR51B4 PADI2 PADI3 PAG1 PCOLCE2 PDE10A PDE4D PHLDB2 PHYHIP PIGZ PIK3R3 PKD1L1 PLA2G2F PLA2G4A PLB1 PLCH2 PLPP3 PMEPA1 POSTN POU2F3 PPP1R1B PRAF2 PRAME PRDM1 PRKAA2 PRKACB PRODH PROM2 PTGS2 PTP4A3 PTX3 PXDN RAB19 RAD21L1 RALGPS2 RASSF6 RDH10 RERG RGS2 RIMBP3 RIMS2 RNF223 S100A14 SAMD5 SAMD9 SCN3A SCN9A SCNN1A SDR16C5 SECTM1 SEMA3E SEMA6A SERPINA1 SGK2 SH3TC2 SKIDA1 SKOR2 SLC16A6 SLC16A7 SLC1A3 SLC25A45 SLC2A12 SLC2A9 SLC30A1 SLC30A10 SLC38A2 SLC45A1 SLC4A7 SLC5A5 SLIT2 SMAD6 SNCA SNPH SNTG2 SOX2 SOX4 SOX9 SP5 SPARC SPATA31H1 SPATC1 SPOCD1 SPOCK2 SPP1 SRXN1 ST3GAL3 ST6GALNAC3 STC1 STEAP1 STING1 STK39 STRA6 STX11 STXBP6 SULF1 SULT2B1 SYK SYTL2 TACSTD2 TBX3 TCEA2 TENM3 TEX9 TFPI TGFB1I1 TGFBI THBS2 THRB TLL2 TM4SF1 TM4SF18 TMC1 TMEM125 TMEM200A TMPRSS11E TMPRSS13 TMPRSS4 TNC TNFRSF13C TNS3 TPH1 TRABD2A TRANK1 TREX2 TRIM15 TRIM29 TRIM31 TRIML2 TRNP1 TSPYL4 TTC22 TTN TUBAL3 UCHL1 VGF VIM WDR88 WFDC2 WNT7B WNT9A WWC3 XDH YPEL1 YPEL3 ZBED2 ZBTB8B ZC3H11B ZCCHC12 ZEB1 ZFP42 ZMAT1 ZNF132 ZNF268 ZNF362 ZNF391 ZNF426 ZNF517 ZNF532 ZNF548 ZNF554 ZNF587B ZNF608 ZNF648
Column: DataSheet_2.xlsx-Supplementary_Table1-Unnamed_1
Caption: were identified, of which 259 genes were upregulated and 234 genes were downregulated ( **Supplementary Table S1**)  Click here for additional data file

Genes (5): ANGPTL4 CD36 LAMB3 SERPINA1 TNFRSF13C
Column: fonc-12-1100481.nxml--Model_genes
Caption: as the risk score, and the coefficients of the five genes are shown in **Table 1**  Gene coefficients of model genesTNFRSF13CCD36ANGPTL4LAMB3SERPINA1

Paper: PMC9890073
